Gene lists read by software from the paper's tables and supplementary files (Rummagene). Names were converted to human gene symbols, whatever the organism studied; row order is not kept.

Genes (504): ABCB7, ABCC6, ABCD4, ABHD14A-ACY1, ABO, ABR, ACAA2, ACADL, ACAP2, ACLY, ACTN1, ACTN2, ADAM11, ADAM17, ADAM7, ADAMTS5, ADCY7, ADGRF5, ADGRL1, ADORA3, ADRB1, ADSL, AGPAT2, AKT1, ALKBH1, ALOX12B, AMBP, AMH, ANAPC1, ANGPT1, ANKHD1, AP3M2, APPL1, ARHGAP44, ARHGEF10, ARL4C, ARPC3, ARSF, ASNS, ASPN, ASTE1, ATP2B2, ATP2B4, ATP5F1A, ATP5F1C, ATP5F1E, ATP5PD, B2M, BAZ2A, BBC3, BCAT1, BCS1L, BEST2, BICD2, BIRC7, BMP10, BMP4, BOLA1, BPNT2, BRSK2, C14orf93, C18orf32, C1D, C1orf56, CACNA1A, CALM1, CAMTA1, CAPZA1, CASC3, CASP10, CATSPERG, CBR3, CBX5, CCN4, CCRL2, CCT4, CCT5, CD1E, CD320, CD68, CDC42EP3, CDH16, CDK2, CEL, CFAP298, CHRNA2, CIRSR, CLCA1, CLUH, COBLL1, COL19A1, COQ6, COX10, CP, CRELD2, CRYGA, CTDSP1, CTNND2, CTSD, CTSS, CWC25, CYP2B6, CYP2J2, CYP2W1, CYP3A43, CYSLTR2, DAP3, DAPK3, DARS2, DCLRE1C, DDX6, DELE1, DESI2, DHTKD1, DHX35, DICER1, DIS3, DMTF1, DND1, DNMBP, DOK1, DPP8, DSPP, DUS4L, DVL1, DYNLRB1, EBLN2, EDA, EEF1G, EFCC1, EGFR, EGR3, EIF2D, EIF3F, EIF3H, ELANE, ELMO2, ELOB, EMP3, ENO3, EPB41L4A, EPN3, EPS15L1, ERGIC2, ERICH1, EXOSC9, F7, FAM110D, FAM163A, FAM216A, FAM222B, FCGR2A, FGF2, FLNA, FLNC, FLT3, FLT3LG, FOLR3, FOXN1, FOXO1, FRAT2, FST, FXN, GATAD2A, GCHFR, GFRA2, GH1, GINS3, GLA, GLRA3, GLT8D2, GMEB1, GNMT, GOLIM4, GOLPH3, GPR3, GPR4, GRIP2, GRK6, GSAP, GSN, GSTK1, GTF3A, H1-3, H2AC8, H2BC17, H3C8, H4C1, H4C7, HAMP, HAPLN2, HCK, HCN2, HIPK1, HIRA, HIVEP2, HLA-DMB, HMOX1, HNRNPA1, HOXD13, HSPB1, IER2, IFNA10, IKZF1, IL17RA, IL1R2, INTS5, IREB2, ITCH, ITPKB, KCNC1, KCNC2, KCNE1, KCNF1, KCNMB3, KDM4B, KHDRBS2, KIZ, KLF7, KLK10, KRT15, KRTAP1-3, LAIR1, LARP1, LARS2, LASP1, LBP, LDOC1, LETMD1, LGALS3BP, LHPP, LIMK2, LMAN2L, LMO3, LOC728392, LPIN1, LPO, LRRN3, LY9, MAGEB4, MAN2A1, MANBA, MAP3K3, MATN4, METTL4, MEX3D, MIA3, MITF, MOS, MPHOSPH10, MPZ, MRPL41, MSL3, MSN, MSR1, MSRB1, MTERF1, MTNR1A, MTUS1, MXD3, MYO9A, NAP1L2, NAPG, NBEAL2, NBPF1, NCAN, NCKAP1L, NDUFB1, NDUFC1, NELFB, NENF, NES, NFIB, NFKBIA, NHEJ1, NHP2, NIBAN1, NIF3L1, NIT2, NKX3-1, NOL12, NOP2, NPR2, NPRL2, NPY, NUDT6, NUP50, NVL, OAZ3, OGFRL1, ONECUT2, OPA3, ORAI2, ORC3, ORC5, OSBPL8, OSTF1, OTOF, OXA1L, P2RX2, PAF1, PAFAH1B2, PAFAH2, PCDH17, PCSK1N, PCYOX1L, PDE4B, PDE8A, PFKL, PHACTR4, PHF20, PHLDA2, PHLDA3, PIERCE1, PKN1, PLCB3, PLEK, PLEKHA1, PLG, PMP22, PMS2, PNRC1, POGLUT1, POLB, POLR2H, PPIH, PPIL6, PRDM4, PRELID3A, PRH1, PRIM2, PRKCZ, PRPSAP2, PSMA1, PSMD3, PTAFR, PTGER2, PTMA, PTX3, PUS7L, PYGM, R3HDM2, R3HDM4, RAB11FIP1, RAB28, RAB2A, RAB40B, RAB40C, RAC1, RALYL, RAP1A, RCAN2, RGS11, RHBDF2, RHOA, RHOF, RIPK2, RNF38, RP2, RPE, RPE65, RPL12, RPL13A, RPL23A, RPL27A, RPL3, RPL30, RPL35A, RPL39, RPL3L, RPL4, RPN2, RPS27L, RPSA, RRP1B, RUFY3, RUVBL2, RWDD2B, S100A4, S100A9, SAP130, SARS2, SCNM1, SEC22B, SEC31B, SEC61B, SET, SFSWAP, SFTPA1, SGSM2, SH3GLB2, SIM1, SKAP2, SLC25A11, SLC25A14, SLC25A3, SLC25A5, SLC28A2, SLC29A3, SLC2A3, SLC35D2, SLC41A3, SLC6A12, SLC6A13, SLC75A1, SLC7A11, SLCO4A1, SMAGP, SMC1A, SMCP, SNRPE, SNX5, SOAT1, SOAT2, SOX21, SPATA2L, SPMAP2, SPP2, SREK1IP1, SRGAP2, SRSF8, SST, STMN4, SUPT20H, SWAP70, SYK, TACC1, TARBP1, TBC1D10B, TBC1D2, TCN2, TENT4A, TEX11, THOC2, TMBIM6, TMEM161A, TMEM187, TMEM242, TMEM258, TMEM51, TNFRSF21, TNFSF11, TNIP1, TNK1, TNPO3, TOB2, TP63, TPM4, TPX2, TRAP1, TRIL, TRIM28, TRIM33, TRIM44, TRPM6, TSNAX, TTC27, TUBA8, TULP2, TXLNG, UBE2E1, UBE2G2, UBE3C, UBQLN2, URI1, USP27X, UTP6, VCP, VHL, VPS35, VPS37C, VPS39, VSIG4, WDR1, WNT1, WNT10B, WWP1, XDH, YTHDF2, ZBED2, ZBTB16, ZDHHC11, ZEB2, ZFAND5, ZFC3H1, ZFPL1, ZFPM2, ZIC1, ZKSCAN8, ZNF195, ZNF208, ZNF235, ZNF236, ZNF26, ZNF3, ZNF33B, ZNF471, ZNF573, ZNF652, ZNF654, ZNF7, ZNF771, ZNF787, ZRSR2
Column: Table1.XLSX-Sheet1-gene

Paper: PMC10800828
